Paper: PMC13659262
Source: Rummagene, which extracts columns of genes from supplementary tables. Genes are given as human symbols even where the study used another organism, and not in the table's order.

Column: CNS-32-e71201-s003.xlsx-Table_S6-Unnamed_1
Genes (352): ABLIM1 ACRBP ADA ADA2 ADAM28 ADAMTS2 ADGRE2 ADGRG1 ADGRG3 ADM AFF3 AGTPBP1 ALPL ANKRD28 ANXA3 AREG ARG1 ARL4A ASPH ATP1B1 ATP5F1A ATP5F1C ATP5F1D ATP5MC2 ATP5MC3 ATP5MF ATP5MJ ATP5MK ATP5PD ATP5PO BACH2 BANK1 BCL11B BCL2 BCL7A BLK BORCS7 BPI C12orf75 C1QA C1QB C1QC C1orf21 CA2 CA4 CALML4 CALR CAMK4 CAVIN2 CBX6 CCL3L1 CCL4 CCL5 CCR7 CD163 CD177 CD1C CD2 CD22 CD247 CD27 CD3D CD3E CD3G CD5 CD59 CD6 CD69 CD79A CD79B CDH23 CDKN1C CHST7 CIAO2A CIAO2B CKB CKS1B CLEC10A CLEC1B CLIC2 CLIC3 CLU CMTM2 CMTM5 COBLL1 COPS9 CPD CSF1 CSF3R CST7 CTSL CTSW CX3CR1 CXCL1 CXCL3 CXCL8 CYP2S1 CYSTM1 CYTH4 DAB2 DENND3 DHRS4 DHRS9 DIPK2A EBI3 EDN1 ELOC EMP1 ENHO ENPP4 ETS2 FAAP20 FABP5 FAM174C FAR1 FBP1 FCER1A FCGR3A FCMR FGFBP2 FLT3 FMC1-LUC7L2 FMNL2 FOLR3 FSCN1 FTH1 FTL GAS6 GASK1B GNG11 GNLY GP9 GPX1 GRAP2 GZMA GZMB GZMH GZMM H2AC25 H2AC6 HACD4 HES4 HLA-DMB HLA-DOA HLA-DQA1 HLA-DQA2 HOPX HPGD ICAM4 ID3 IFITM3 IGF2R IKZF3 IL17RA IL18R1 IL1B IL1R2 IL2RB IL32 IL7R INPP4B IRF4 ITGA2B ITGB3 ITGB7 ITK ITM2A ITM2C JAML KIFC3 KLRB1 KLRD1 KLRF1 LAIR2 LCK LCN2 LEF1 LGALS2 LGMN LILRA1 LILRB1 LIME1 LMNA LRRK2 LTF LYPD2 MAF MAL MAN2B1 MAP3K7CL MARCO MATK MCUB MFGE8 MGAM MICOS10 MICOS13 MMD MMP24OS MMP25 MMP8 MMP9 MPIG6B MRC1 MRPL57 MRPS24 MS4A1 MT1E MT1G MT1X MT2A MTLN MTURN MYBL1 MYDGF MYL9 NAA38 NAIP NAPRT NBEAL2 NBPF26 NCF1 NDRG2 NEURL1 NFKBID NKG7 NME1-NME2 NME2 NOP53 NR4A3 NRGN NRIP3 NT5DC2 P2RX5 P2RY1 PAPSS2 PAXX PDLIM1 PF4 PFKFB2 PFKFB3 PGLYRP1 PHACTR1 PHLDA1 PID1 PLD4 PMAIP1 PON2 PPBP PPM1N PRF1 PRKAR2B PROK2 PRSS23 PSTPIP1 PTP4A3 PTPRCAP PTPRE PYHIN1 RAB13 RAB30 RAB5IF RACK1 RAF1 RALGPS2 RAMAC RBIS RBM5 RBP7 RETN RGL1 RGL4 RGS1 RGS18 RGS2 RHOC RHOH RNASE2 RSRP1 RTRAF S100A8 S100A9 S100B S100P S1PR5 SAMD3 SARAF SCRN1 SDC2 SEL1L3 SELENOF SELENOH SEPTIN2 SEPTIN6 SEPTIN7 SERPINB2 SERPINF1 SF3B6 SKAP1 SLC11A1 SLC2A3 SLC38A1 SLC39A8 SLCO3A1 SLCO4A1 SMIM26 SNU13 SPAG9 SPARC SPOCK2 SPON2 SPRY2 SQOR SRPRA SVBP SYNE2 SYNJ2 TBC1D8 TBX21 TC2N TCF7 TCF7L2 TCN2 TENT5C TGFBR3 THBD THBS1 TIMP1 TLR2 TMEM156 TMEM40 TNF TNFAIP2 TNFRSF13C TNFSF12 TNFSF13 TNFSF9 TOM1 TOMM6 TPM1 TRAF4 TRAPPC5 TREML1 TRIR TSC22D1 TSPAN33 TUBB1 VMO1 VSIG4 WAPL ZDHHC19 ZNF703

Column: CNS-32-e71201-s003.xlsx-Table_S10-Unnamed_1
Genes (197): AHR ARID5B ARNT ATF2 ATF3 ATF4 ATF6 ATF6B BACH1 BATF3 BCL11A BCL3 BCLAF1 BDP1 BHLHE40 BMAL1 CDC5L CEBPA CEBPB CEBPD CEBPZ CHD2 CREB1 CREB3 CREM CSNK2B CTCF CUX1 DDIT3 E2F1 E2F3 E2F4 EGR1 ELF1 ELF2 ELF4 ELK1 ELK3 ELK4 EP300 ERF ESRRA ETS2 ETV3 ETV6 EZH2 FLI1 FOS FOSB FOSL2 FOXJ2 FOXJ3 FOXK1 FOXK2 FOXN3 FOXO1 FOXO3 FOXP1 GABPA GABPB1 GATA1 GATA2 GMEB2 GTF2F1 GTF3C2 H2BC15 HCFC1 HDAC2 HDAC6 HIC1 HIRIP3 HMGB1 HMGB2 HSF1 IKZF1 IRF1 IRF2 IRF3 IRF4 IRF5 IRF7 IRF8 IRF9 JDP2 JUN JUNB JUND KDM5A KDM5B KLF10 KLF11 KLF13 KLF16 KLF4 KLF6 MAFB MAFF MAFG MAFK MAX MAZ MEF2C MEF2D MITF MLX MLXIP MXD4 MXI1 MYBL2 NFE2 NFE2L1 NFIC NFIL3 NFKB1 NFKB2 NFYB NFYC NR2C1 NR2C2 NR3C1 PBX1 PBX3 PML POLE3 POLE4 POLR2A POU2F1 POU2F2 PRDM1 PRKAA1 PSMD12 RAD21 RBBP5 RBPJ RCOR1 REL RELA RELB REST RFX1 RFX2 RFX5 RFXANK RREB1 RUNX1 RUNX2 RUNX3 RXRA SAP30 SETDB1 SIN3A SMARCA4 SMARCC2 SOX4 SP1 SP2 SP3 SPI1 SPIB SREBF2 SRF STAT1 STAT2 STAT3 STAT5A STAT5B SUZ12 TAF1 TAF7 TAL1 TBL1XR1 TCF12 TCF7L2 TFDP1 TFE3 TFEB TFEC TGIF1 THAP1 THAP11 THRA TRIM28 UBTF USF1 USF2 XBP1 YBX1 YY1 ZBTB17 ZBTB7A ZBTB7B ZFP91 ZMIZ1 ZNF358 ZNF362 ZNF384 ZNF91

Column: CNS-32-e71201-s003.xlsx-Table_S13-Unnamed_1
Genes (41): APOE ARSB BACE1 CEBPB CREM FCGR1A FOXO3 GAP43 GSK3B GSTM3 GUSB HCFC1 HMGB1 IGF1 ITPKB JUNB KIDINS220 KLF10 MAFB MAFG MAPT MYBL2 NEFL NFIL3 NKTR NPC2 NPTX2 PER1 PSEN1 PTGS2 RAB7A RGS10 RHEB SERTAD3 TGFB1 THRA TREM2 UBE2I UBE2L3 YBX1 ZFP91
